Paper: PMC6890704
Source: Rummagene, which extracts columns of genes from supplementary tables. Genes are given as human symbols even where the study used another organism, and not in the table's order.

Column: 41598_2019_Article_54754.nxml--Gene_Symbol
Caption: the cycle threshold of β-actin (ACTB). Primers used for PCR are listed in Table **1**  Primer sequences for qRT-PCRACTBAnti-senseAHRCYP1A1CYP3A4PXRUGT1A1
Genes (6): AHR, ACTB, UGT1A1, NR1I2, CYP3A4, CYP1A1
